Source: Rummagene, which extracts columns of genes from supplementary tables. Genes are given as human symbols even where the study used another organism, and not in the table's order.

Genes (2249): AAMP, AAR2, AARS1, AARSD1, AASDHPPT, ABCB6, ABCB7, ABCC1, ABCD3, ABCE1, ABCF3, ABHD14B, ABHD16A, ABHD4, ABI3BP, ABITRAM, ABRAXAS2, ACAA2, ACAD8, ACAD9, ACADM, ACADSB, ACADVL, ACAT1, ACBD5, ACKR1, ACLY, ACO1, ACO2, ACOT9, ACP1, ACSL1, ACTA1, ACTB, ACTN3, ACTR10, ACTR1A, ACTR8, ACY1, ACYP2, ADAM10, ADAMTS1, ADCY2, ADGRA2, ADGRE5, ADH1B, ADH5, ADI1, ADIPOR1, ADIRF, ADK, ADPRS, ADRM1, ADSL, AGBL5, AGPAT5, AHSA1, AIF1L, AIFM2, AIG1, AIP, AK1, AKIP1, AKR1A1, AKR1B1, AKTIP, ALAS1, ALDH1A1, ALDH1B1, ALDH2, ALDH4A1, ALDH6A1, ALDH9A1, ALDOA, ALG11, ALG3, ALKBH1, ALKBH3, AMACR, AMD1, AMFR, AMPD1, AMY1A, AMY2B, AMZ2, ANAPC15, ANAPC16, ANAPC5, ANAPC7, ANG, ANGPTL1, ANK3, ANKH, ANKRD27, ANKRD46, ANO6, ANP32E, ANTXR1, ANXA1, ANXA2, ANXA4, ANXA5, ANXA6, ANXA7, AOC3, AOPEP, AP1G1, AP2M1, AP3M1, AP3M2, AP3S1, AP3S2, AP5M1, AP5S1, APEH, API5, APLP2, APMAP, APOBEC3C, APOD, APPL1, AQP1, AQP7, ARAF, ARCN1, ARF1, ARF3, ARF4, ARFGAP2, ARFGAP3, ARG2, ARHGAP1, ARHGAP24, ARHGAP5, ARHGEF6, ARIH2, ARL2BP, ARL5A, ARL6IP1, ARL6IP4, ARL6IP5, ARL8B, ARMC8, ARMCX5, ARMCX6, ARNT, ARPC1B, ARPC4, ARPIN-AP3S2, ARRDC3, ART3, ASAH1, ASB12, ASB14, ASB2, ASB4, ASB5, ASB8, ASH2L, ASNSD1, ASPH, ASRGL1, ASS1, ATAD1, ATF1, ATF2, ATF4, ATF6, ATG10, ATG12, ATG16L1, ATG4A, ATG5, ATG7, ATG9A, ATIC, ATL3, ATP1A1, ATP1A2, ATP2A1, ATP2A2, ATP2B1, ATP2C1, ATP5F1A, ATP5F1B, ATP5MC2, ATP6AP1, ATP6AP2, ATP6V0A1, ATP6V0B, ATP6V0D1, ATP6V0E1, ATP6V1B2, ATP6V1C2, ATP6V1E1, ATP6V1H, ATRAID, ATXN10, ATXN7L3B, AUNIP, AUP1, AZI2, AZIN1, B3GNT5, B4GALT3, BAG5, BANF1, BARD1, BBS2, BBS5, BBX, BCAP29, BCAS3, BCCIP, BCKDK, BCL2L13, BCL6, BCL7B, BCLAF1, BCS1L, BEST1, BET1L, BEX3, BEX4, BFAR, BHLHE40, BHMT2, BID, BLTP1, BLTP3B, BLZF1, BMERB1, BMPR1A, BNIP2, BNIP3, BNIP3L, BORCS7, BPHL, BRCC3, BRD2, BRD8, BRF2, BROX, BSCL2, BTBD10, BTBD6, BTD, BTF3, BTG2, BTN2A1, BTN3A2, BUB3, BZW1, C12orf43, C12orf60, C14orf119, C18orf32, C19orf47, C1QA, C1QB, C1S, C1orf174, C1orf21, C1orf52, C22orf39, C3, C5orf15, C6orf89, C7orf25, C8orf33, C9orf78, C9orf85, CA14, CA3, CACNB1, CACYBP, CALCOCO2, CALM2, CALU, CAMK2A, CAMK2G, CAMTA1, CANX, CAPN3, CAPZA1, CAPZA2, CARS1, CASP3, CASQ1, CAT, CBLB, CBLL1, CBX1, CCDC13, CCDC141, CCDC152, CCDC18, CCDC43, CCDC47, CCDC69, CCN5, CCNB1IP1, CCNG1, CCT3, CCT4, CCT5, CCT6A, CCT7, CCT8, CD14, CD164, CD2BP2, CD320, CD34, CD38, CD4, CD40, CD44, CD46, CD55, CD59, CD68, CD81, CD9, CD99, CD99L2, CDC123, CDC23, CDC50A, CDK10, CDK2AP1, CDK5RAP3, CDK7, CDS2, CENPO, CEP20, CEP68, CEP70, CEP85, CERS2, CES2, CFAP97, CFLAR, CGGBP1, CGRRF1, CHCHD3, CHCHD4, CHD1L, CHID1, CHMP1A, CHMP1B, CHMP2B, CHMP3, CHRAC1, CHRNB1, CHTOP, CHURC1-FNTB, CIAO2B, CIB1, CIBAR1, CIMIP2B, CIPC, CKMT2, CKS1B, CLASP2, CLCC1, CLDN12, CLDND1, CLIC5, CLINT1, CLIP1, CLNS1A, CLPX, CLU, CMAS, CMBL, CMTM6, CNBP, CNDP2, CNEP1R1, CNIH1, CNN3, CNNM4, CNOT2, CNOT7, CNOT8, CNP, CNPY2, CNRIP1, CNST, COA1, COA8, COG4, COG5, COL6A1, COLQ, COMMD3, COMMD7, COMMD9, COMT, COPB1, COPB2, COPS2, COPS3, COPS4, COPS5, COPS8, COPS9, COQ10A, COQ10B, COQ3, COQ5, COQ6, COQ7, COQ8A, COQ9, CORO1C, CPE, CPOX, CPT1B, CRAT, CRBN, CRCP, CREB5, CRELD1, CREM, CRKL, CRTAP, CRY2, CRYAB, CRYBG3, CRYL1, CRYZ, CRYZL1, CS, CSDE1, CSE1L, CSNK1A1, CSNK2A3, CSNK2B, CSRP3, CST3, CSTF1, CSTPP1, CTDSP1, CTNNA1, CTNNAL1, CTNNB1, CTNNBL1, CTSA, CTSB, CTSC, CTTN, CUL1, CUTC, CWC22, CWF19L1, CYB5R1, CYBRD1, CYP1B1, CYREN, DAAM2, DAP3, DAZAP2, DBNDD2, DBNL, DCAF11, DCAF13, DCAF6, DCAF8, DCTD, DCTN1, DCTN2, DCTN3, DCTN4, DCTN6, DCUN1D1, DCUN1D2, DDB1, DDIT3, DDO, DDOST, DDX1, DDX19A, DDX39A, DDX39B, DDX3X, DDX47, DDX50, DDX56, DEGS1, DENND10, DENND2B, DENND4C, DENND5A, DENR, DERL1, DGLUCY, DHCR24, DHDDS, DHODH, DHRS7, DHRS7B, DHTKD1, DHX15, DHX16, DHX36, DIABLO, DIPK1A, DIS3L, DIXDC1, DKC1, DLD, DMAC2, DMAC2L, DNAAF9, DNAJA1, DNAJA2, DNAJA3, DNAJA4, DNAJB1, DNAJB12, DNAJB4, DNAJB5, DNAJB6, DNAJB9, DNAJC10, DNAJC11, DNAJC7, DNAJC8, DNASE2, DNM1L, DNPEP, DNTTIP2, DOK5, DPF3, DPH2, DPH3, DPH6, DPM1, DPP8, DRC8, DRG2, DSE, DSTN, DTD1, DTNA, DUSP10, DUSP26, DUSP3, DYM, DYNC1LI1, DYNLL1, DYNLT1, DZIP3, E2F8, EBAG9, EBF1, ECHDC1, ECI2, ECM1, ECM2, ECSIT, EEF1A1, EEF1AKMT1, EEF1B2, EEF1D, EEF1G, EEF2K, EEPD1, EFR3A, EGFLAM, EGFR, EID1, EIF1B, EIF2A, EIF2AK1, EIF2B1, EIF2B2, EIF2B4, EIF2B5, EIF2D, EIF2S1, EIF2S3, EIF3D, EIF3E, EIF3F, EIF3I, EIF3J, EIF3L, EIF3M, EIF4A1, EIF4A2, EIF4B, EIF4E2, EIF4EBP1, EIF4EBP2, EIF4G1, EIF4G2, EIF4G3, EIF5, EIF5A, EIF6, ELMO2, ELMOD3, ELOA, ELOVL1, ELP2, ELP3, ELP4, ELP6, EMC2, EMC3, EMC4, EMC7, EMC9, EME2, EMG1, EML1, EMP1, ENDOD1, ENO3, ENPP4, ENSA, ENTPD4, EOGT, EOLA1, EOLA2, EPC1, ERAL1, ERAP1, ERCC3, ERCC5, ERGIC2, ERGIC3, ERI3, ERLEC1, ERMARD, ERP29, ESD, ETF1, ETFA, ETFDH, ETFRF1, EXD2, EXOC1, EXOC2, EXOC4, EXOSC2, EXOSC7, EXT2, EXTL2, FAABTP, FABP3, FAM114A1, FAM114A2, FAM13A, FAM13C, FAM161B, FAM234A, FAM47E, FAM76A, FAM8A1, FANCL, FARS2, FASTKD4, FBLN5, FBXL12, FBXL4, FBXL5, FBXO21, FBXO25, FBXO3, FBXO34, FBXO40, FCGR2B, FCGRT, FDFT1, FECH, FEM1C, FERRY3, FGF13, FGF7, FGFR1, FGFR1OP2, FH, FHL3, FIG4, FILIP1L, FKBP4, FKBP9, FLII, FMC1, FMO2, FMOD, FN1, FNDC5, FNTB, FOLR2, FRMD6, FSD2, FTH1, FTL, FTO, FTSJ1, FUNDC2, FXR1, FXYD6, FYN, FYRD1, FYTTD1, G3BP1, GABARAP, GADL1, GALK2, GALNT11, GALNT15, GAPDH, GATB, GATD3, GBA1, GBE1, GCOM1, GDE1, GDI2, GEMIN4, GET1, GFM1, GFM2, GGPS1, GINM1, GLB1, GLE1, GLIPR2, GLMP, GLO1, GLOD4, GLRX3, GLTP, GLUD1, GM2A, GMPR2, GNA13, GNG12, GNG5, GNL2, GNL3, GNPAT, GNPDA1, GNS, GOLGA2, GOLGA4, GOLGA5, GOLGA7, GOLT1B, GORASP2, GOT2, GPAT4, GPBP1, GPBP1L1, GPD1, GPD1L, GPHRA, GPHRB, GPN1, GPN3, GPNMB, GPR108, GPR155, GPS1, GPT2, GRB10, GRHPR, GRN, GRPEL2, GSKIP, GSN, GSTA4, GSTM5, GSTZ1, GTF2B, GTF2E1, GTF3C3, GTPBP4, GUSB, GYPC, GYS1, H1-0, H2AC6, HACD3, HADH, HADHA, HADHB, HARS1, HARS2, HAX1, HBEGF, HBS1L, HCCS, HCFC1R1, HCFC2, HDAC1, HDAC2, HDAC3, HDAC9, HDHD2, HDIP1, HDLBP, HEG1, HEMK2, HERC3, HERC4, HERPUD1, HEXA, HHATL, HIBADH, HIBCH, HIF1AN, HINT2, HJV, HK1, HLA-A, HLA-B, HLA-C, HLCS, HM13, HMBS, HMG20A, HMGCL, HMGN2, HMGN4, HNF1A, HNMT, HNRNPC, HNRNPDL, HNRNPF, HNRNPH1, HNRNPH2, HOMER1, HOXA10, HP1BP3, HPS4, HSD17B10, HSD17B12, HSD17B4, HSDL1, HSDL2, HSF2, HSP90AA1, HSP90AB1, HSPA14, HSPA2, HSPA4L, HSPA8, HSPA9, HSPB3, HSPB7, HSPD1, HTD2, HUS1, IAH1, IARS1, IBTK, ICE2, ICMT, IDH1, IDH3A, IDH3B, IDI1, IDI2, IDS, IFFO1, IFI16, IFI30, IFITM2, IFITM3, IFNGR1, IFT22, IFT38, IKBKB, IL11RA, IL33, IL6ST, ILK, IMMT, IMP3, IMPDH2, INIP, INPP4B, INPP5K, INTS10, INTS11, INTS13, INTS14, INTS4, IP6K2, IPO5, IRF2, ISCA1, ISCU, ISG20L2, IST1, ISY1, ITGA5, ITGAE, ITGB1BP1, ITGB5, ITGB6, IVD, JAGN1, JAM3, JKAMP, JMJD6, JPT1, JRKL, JTB, KANK1, KANK2, KANSL2, KARS1, KAT14, KAT5, KAT7, KBTBD12, KBTBD4, KCNA7, KCNS3, KCTD20, KCTD7, KDELR1, KEAP1, KIAA0930, KIAA1191, KIFC1, KLF4, KLHDC3, KLHDC8B, KLHL12, KLHL28, KLHL31, KLHL34, KLHL38, KLHL41, KLHL8, KPNA1, KPNA2, KPNA3, KPNA5, KRIT1, KTN1, KYAT1, L3MBTL2, LAG3, LAMP2, LAMTOR3, LAP3, LAPTM4A, LAPTM4B, LARS1, LCMT1, LCP1, LDAF1, LDB3, LDHA, LDHB, LEO1, LEPROT, LGALS1, LGALS3BP, LGALSL, LGMN, LHFPL6, LIAS, LIMA1, LIMCH1, LIN52, LLPH, LMAN2, LMAN2L, LMBRD1, LMCD1, LMO4, LMOD1, LMOD2, LMOD3, LNPK, LONP2, LONRF1, LPAR5, LPCAT3, LPIN1, LPL, LRIF1, LRP10, LRPAP1, LRRC2, LRRC20, LRRC28, LRRC75A, LRRFIP2, LSG1, LSM1, LSM10, LSM12, LSP1, LTA4H, LTAP1, LTBP1, LY6E, LYPLAL1, LYRM1, LYRM2, LYRM7, LYZ, M6PR, MAD2L1BP, MALL, MAMDC2, MAN1A1, MAN1A2, MANBAL, MAOB, MAP1B, MAP3K20, MAP7D3, MAPDA, MAPK12, MAPRE2, MARCHF7, MARS1, MAT2B, MATR3, MAX, MB, MBD1, MBD4, MBNL1, MBNL2, MBTPS1, MBTPS2, MCCC2, MCEE, MCFD2, MCMDC2, MCRS1, MCTS1, MDFIC, MDH1, MDH2, MED1, MED10, MED21, MED4, MED6, MED9, MESD, METAP1, METAP2, METTL15, METTL17, METTL9, MFAP3, MFF, MFGE8, MFN2, MFSD11, MGP, MGST1, MGST2, MGST3, MIA2, MICU1, MIEF1, MINDY1, MINDY3, MIS12, MITF, MKKS, MLF2, MMADHC, MMGT1, MMP2, MOB1A, MOB3A, MOB3C, MOB4, MOCS1, MORF4L2, MOSPD1, MPI, MPP1, MPP7, MPV17, MRLN, MRM2, MRPL1, MRPL10, MRPL11, MRPL13, MRPL16, MRPL18, MRPL19, MRPL24, MRPL3, MRPL33, MRPL37, MRPL42, MRPL44, MRPL46, MRPL48, MRPL49, MRPL9, MRPS10, MRPS15, MRPS16, MRPS18A, MRPS18B, MRPS24, MRPS27, MRPS6, MRS2, MRTO4, MS4A6A, MSL2, MSRB3, MT1E, MT1X, MTFR1L, MTHFD1, MTIF3, MTM1, MTMR2, MTMR3, MTMR8, MTREX, MTRR, MTUS1, MUL1, MXRA8, MYADM, MYBPC1, MYF6, MYG1, MYH1, MYH13, MYH2, MYH3, MYH4, MYH7, MYL12A, MYL3, MYL6, MYLIP, MYNN, MYOM1, MYOM2, MYORG, MYOZ1, MYOZ3, N4BP2L2, NAA10, NAA50, NABP2, NAE1, NAGK, NAMPT, NAP1L4, NARF, NARS1, NARS2, NAXE, NBEAL1, NBN, NBR1, NCBP1, NCSTN, NDFIP2, NDRG1, NDRG2, NDRG3, NDUFA10, NDUFA9, NDUFAF7, NDUFB11, NDUFB5, NDUFS1, NDUFS2, NDUFS3, NDUFS4, NDUFV2, NEDD1, NEDD4, NEGR1, NENF, NEU1, NF2, NFATC3, NFE2L1, NFE2L2, NFIB, NFU1, NFX1, NFYC, NGLY1, NHEJ1, NHLRC3, NIBAN1, NICN1, NID1, NIF3L1, NIP7, NIPSNAP3B, NIT1, NKAPD1, NKIRAS1, NKIRAS2, NMD3, NME2, NME6, NME7, NNT, NOAZFP, NONO, NOP56, NOP58, NOTCH2, NOVA1, NPC2, NPM1, NPRL2, NPTN, NQO2, NR1D2, NR2C2AP, NR4A1, NRBF2, NRBP1, NRDC, NSL1, NT5C2, NT5DC3, NTAQ1, NTN4, NTPCR, NUBP1, NUCLEOLIN, NUDCD2, NUDCD3, NUDT12, NUDT15, NUDT19, NUDT21, NUDT9, NUP107, NUP42, NUP58, NUP85, NUP88, NUP98, NUPR1, NUTF2, NXN, NXPE3, OAT, OAZ1, OAZ2, OCIAD1, OGDH, OGFOD1, OLA1, OLFML1, OLFML2A, OLFML3, OMA1, OPA1, ORC4, ORMDL3, OS9, OSBPL6, OSBPL9, OSER1, OSGEPL1, OSTC, OTUD6B, OXA1L, OXNAD1, OXR1, P4HA2, P4HB, PA2G4, PABPC1, PAFAH2, PAICS, PAIP1, PAK1, PAM, PAMR1, PAPSS2, PARL, PARP1, PCBD2, PCCB, PCDH18, PCDH9, PCDHGA12, PCDHGA4, PCDHGA5, PCDHGA6, PCDHGA7, PCDHGA9, PCDHGB3, PCDHGB4, PCDHGB7, PCDHGC3, PCDHGC5, PCF11, PCID2, PCMT1, PCMTD1, PCNP, PCOLCE, PDCD10, PDCD6, PDE4DIP, PDE7A, PDGFRA, PDGFRL, PDHA1, PDHX, PDIA3, PDK2, PDLIM5, PDP1, PDPK1, PDXDC1, PEBP1, PEBP4, PEDS1, PEDS1-UBE2V1, PEF1, PEX13, PEX19, PEX2, PEX26, PFDN5, PFKFB1, PFKM, PFN2, PGAM1, PGK1, PGM1, PGRMC2, PHAF1, PHAX, PHB1, PHB2, PHC1, PHF20, PHKA1, PHKB, PHKG1, PHLDB1, PHYH, PIANP, PIGC, PIGH, PIGK, PIGP, PIGT, PIGU, PIGV, PIK3IP1, PIP4P2, PISD, PITRM1, PITX2, PKIA, PLAAT3, PLAAT4, PLAGL2, PLAT, PLEKHB2, PLIN2, PLIN3, PLN, PLP2, PLPBP, PLPP1, PLSCR4, PLTP, PMF1, PMF1-BGLAP, PMP22, PMPCA, PMPCB, PNPLA4, PNPLA8, PNPO, PODN, POGK, POLD4, POLDIP3, POLK, POLR1C, POLR1G, POLR2B, POLR2D, POLR2M, POLR3E, POLR3H, POLR3K, POMGNT1, PON2, POP4, POPDC3, POTEI, POTEM, PPA2, PPDPFL, PPIA, PPIC, PPID, PPIE, PPIL1, PPIL2, PPIL4, PPM1K, PPM1L, PPP1CB, PPP1R12B, PPP1R15A, PPP1R15B, PPP1R2, PPP1R2B, PPP1R3A, PPP1R3B, PPP1R42, PPP2CA, PPP2R2A, PPP2R3A, PPP2R3C, PPP3CB, PPP6C, PPP6R3, PPT1, PPT2, PPWD1, PQBP1, PRCP, PRDX3, PRDX4, PRELID3B, PRICKLE3, PRKAG3, PRKCQ, PRKG1, PRKN, PRKRA, PRMT1, PRMT2, PRMT5, PRORP, PRRG1, PRUNE1, PRXL2A, PSEN1, PSEN2, PSKH1, PSMA1, PSMA4, PSMA5, PSMA7, PSMB5, PSMB6, PSMC3, PSMD1, PSMD11, PSMD12, PSMD13, PSMD2, PSMD4, PSMD6, PSMD7, PSMD9, PSME3, PSME3IP1, PSMG2, PTCD2, PTCD3, PTGES3, PTGES3L, PTGFRN, PTGR2, PTP4A1, PTPA, PTPMT1, PTPN3, PTPRA, PTRH2, PTS, PUF60, PUM1, PUM2, PWWP3B, PYGM, PYURF, QRSL1, R3HCC1, R3HDM2, RAB11A, RAB18, RAB1A, RAB1B, RAB29, RAB4A, RAB5A, RAB6A, RAB7A, RABAC1, RABGEF1, RABGGTB, RABL3, RACK1, RAD1, RAD17, RAD51C, RAF1, RAMP1, RAMP2, RAN, RANBP6, RANGRF, RAP1B, RARS1, RASGRP3, RASSF4, RBBP4, RBBP7, RBL2, RBM12, RBM18, RBM23, RBM24, RBM38, RBM39, RBM48, RBM7, RBMS1, RBMXL1, RBPJ, RCAN1, RCAN2, RCOR3, RDH11, RDX, RECK, REEP5, RER1, RETREG1, RETSAT, REXO2, RFC2, RHBDD1, RHBDD2, RHEB, RHNO1, RHOA, RHOG, RHOT1, RIC8A, RINT1, RIOK1, RIOK3, RIOX2, RITA1, RLIG1, RMDN3, RMND1, RMP64, RNASE1, RNASE4, RNF111, RNF114, RNF123, RNF13, RNF141, RNF185, RNF216, RNF34, RNF4, RNF41, RNF7, RNFT1, RNPS1, RORC, RPA1, RPA2, RPAP2, RPAP3, RPL10, RPL13, RPL13A, RPL14, RPL15, RPL18, RPL19, RPL21, RPL23A, RPL24, RPL26L1, RPL27A, RPL3, RPL30, RPL3L, RPL4, RPL41, RPL5, RPL6, RPL7, RPL7A, RPL7L1, RPL8, RPL9, RPLP0, RPLP1, RPLP2, RPN1, RPN2, RPP14, RPP38, RPS13, RPS14, RPS15A, RPS18, RPS19, RPS20, RPS27A, RPS3, RPS3A, RPS4Y1, RPS6, RPS6KB1, RPS7, RPSA, RPUSD4, RRAGD, RRAS, RRM1, RSL1D1, RSL24D1, RSPH9, RSPRY1, RSRC2, RTCA, RTCB, RTN2, RTN3, RTN4, RTRAF, RWDD4, S100A11, S100A13, S100A6, SAMD4A, SAMHD1, SAP30BP, SAR1B, SARAF, SARS1, SART3, SAT1, SAT2, SATB1, SBDS, SCAMP3, SCCPDH, SCFD1, SCHIP1, SCML1, SCN1B, SCO1, SCOC, SCP2, SCPEP1, SCRN3, SDC4, SDCBP, SDCCAG8, SDHAF3, SDHB, SDHC, SDHD, SEC11A, SEC13, SEC22C, SEC23A, SEC24C, SEC31A, SEC61A1, SECISBP2, SELENOF, SELENOP, SELENOS, SELENOT, SENP2, SENP6, SEPTIN2, SEPTIN7, SERGEF, SERINC1, SERPINB1, SERPINB6, SERPINF1, SERPING1, SERTAD3, SESN1, SESTD1, SETD3, SETD7, SFR1, SFT2D1, SFXN3, SFXN4, SGCB, SGCD, SGCE, SGCG, SGF29, SH3BGRL, SH3BGRL3, SH3D19, SH3KBP1, SH3RF2, SHISA4, SHISA5, SHLD2, SHMT1, SIAH1, SIDT2, SIL1, SIRT2, SIRT3, SKIC3, SKIC8, SKIL, SLC11A2, SLC15A4, SLC16A3, SLC19A2, SLC20A1, SLC20A2, SLC23A3, SLC25A10, SLC25A12, SLC25A17, SLC25A20, SLC25A26, SLC25A30, SLC25A37, SLC25A38, SLC25A39, SLC25A4, SLC25A44, SLC29A1, SLC2A4, SLC2A5, SLC30A9, SLC35A5, SLC35B1, SLC35E2B, SLC35F6, SLC35H1, SLC37A3, SLC37A4, SLC38A1, SLC38A2, SLC38A7, SLC39A6, SLC39A9, SLC3A2, SLC40A1, SLC41A3, SLC43A3, SLC47A1, SLC71A1, SLC7A8, SLFN5, SLMAP, SLN, SMARCA1, SMARCA2, SMARCC1, SMC5, SMDT1, SMIM11, SMIM14, SMIM15, SMIM20, SMIM3, SMIM7, SMPDL3A, SMPX, SMTN, SMUG1, SMYD1, SMYD2, SNAP47, SNAPIN, SNRNP25, SNRNP40, SNRPB, SNUPN, SNW1, SNX13, SNX17, SNX19, SNX2, SNX5, SNX6, SNX9, SORBS1, SORBS2, SORT1, SP100, SPARC, SPATS2L, SPCS2, SPOP, SPRYD3, SPSB3, SPTLC1, SQOR, SRL, SRP54, SRP68, SRPRA, SRR, SRSF10, SRSF11, SRSF3, SRSF7, SS18, SSH1, SSPN, SSR1, SSR2, SSR3, ST13, ST3GAL1, ST6GALNAC6, STAC3, STAG2, STAM, STAMBP, STAT3, STAU2, STBD1, STIM1, STING1, STIP1, STK3, STK38, STRAP, STRIT1, STT3A, STX17, STX7, STXBP3, SUCLA2, SUCLG1, SUMF2, SUMO3, SUN1, SUOX, SUPT4H1, SUPV3L1, SURF4, SVIL, SYNE2, SYNGR1, SYNGR2, SYNPO, SYPL1, SYS1, SZRD1, TACC1, TAF11, TAF7, TAF8, TAGLN2, TANGO2, TANK, TARDBP, TARS1, TARS2, TATDN1, TATDN3, TAX1BP1, TAX1BP3, TBC1D1, TBC1D13, TBC1D14, TBC1D15, TBC1D23, TBCC, TBX15, TCAF1, TCAIM, TCAP, TCEA1, TCF25, TCN2, TCP1, TCTA, TEF, TENT5C, TESK2, TEX10, TEX2, TEX264, TFAM, TFIP11, TFPI, TGFBI, TGFBR2, TGFBR3, TGIF1, TGM2, THAP6, THAP9, THBS2, THEM4, THOC3, THOC5, THRAP3, THRSP, THY1, TIGAR, TIMM10B, TIMM21, TIMMDC1, TIMP3, TKT, TM2D1, TM9SF1, TM9SF2, TMBIM1, TMBIM4, TMBIM6, TMCC1, TMCO1, TMED1, TMED10, TMED2, TMED5, TMED9, TMEM106B, TMEM109, TMEM115, TMEM120A, TMEM126A, TMEM135, TMEM143, TMEM147, TMEM14C, TMEM150A, TMEM167A, TMEM177, TMEM178B, TMEM179B, TMEM18, TMEM182, TMEM184C, TMEM186, TMEM192, TMEM209, TMEM214, TMEM219, TMEM222, TMEM230, TMEM25, TMEM38B, TMEM43, TMEM47, TMEM50A, TMEM50B, TMEM52, TMEM59, TMEM69, TMEM87A, TMEM9B, TMOD4, TMT1A, TMTC3, TMX2, TNFRSF1A, TNNC2, TNNI2, TNNT3, TNPO3, TOB1, TOM1, TOMM22, TOMM7, TOR1A, TOR1AIP1, TPD52, TPD52L1, TPI1, TPM2, TPP2, TPPP2, TPT1, TRA2B, TRAFD1, TRAK1, TRAM1, TRAPPC11, TRAPPC13, TRAPPC3, TRAPPC4, TRIM32, TRIR, TRIT1, TRMT1, TRMT10C, TRMT2B, TRMT6, TRMT61B, TRNT1, TRUB2, TSC22D1, TSC22D3, TSEN15, TSG101, TSLIG3A, TSN, TSNAX, TSPAN3, TSPAN31, TSPAN8, TSR1, TTC1, TTC21B, TTC4, TTI1, TTI2, TUBA1A, TUBA1C, TUBA4B, TUBA8, TUBB2A, TUBG1, TUFM, TVP23B, TVP23C, TXLNB, TXN2, TXNDC12, TXNDC15, TXNL1, TXNRD1, TYROBP, TYW1, TYW3, UACA, UBA52, UBAC2, UBAP1, UBAP2, UBAP2L, UBB, UBC, UBE2A, UBE2D1, UBE2D3, UBE2D4, UBE2G1, UBE2G2, UBE2I, UBE2N, UBE2V1, UBE2V2, UBE3B, UBL4A, UBLCP1, UBQLN1, UBQLN4, UBR7, UBXN1, UBXN11, UCHL3, UCHL5, UCP3, UFD1, UFM1, UFSP2, UGP2, UNC50, UNG, UQCC1, UQCC6, UQCRC1, UQCRC2, URGCP, USO1, USP10, USP11, USP15, USP16, USP28, USP3, USP39, USP53, UTP11, UTP14C, UTP15, UTP4, UTP6, UXS1, VAMP1, VAMP3, VAMP5, VAMP7, VAPA, VAT1, VBP1, VCAN, VDAC1, VEGFB, VEZT, VGLL2, VIM, VIRMA, VKORC1, VKORC1L1, VLDLR, VPS25, VPS26A, VPS26C, VPS35, VPS39, VPS45, VPS4B, VPS50, VPS72, VRK2, VSIG4, VSIR, VTA1, VTI1B, WAPL, WARS2, WASHC3, WASHC5, WBP2, WDR13, WDR20, WDR33, WDR41, WDR43, WDR45B, WDR48, WDR55, WDR62, WDR77, WIPF3, WIPI1, WIPI2, WLS, WNK1, WTAP, WWP1, XPNPEP1, XPO1, XPO4, XPO7, XRCC5, XTBD1, YARS1, YARS2, YIF1A, YIPF3, YIPF5, YIPF7, YME1L1, YPEL5, YTHDF3, YWHAQ, YWHAZ, YY1AP1, ZBED1, ZBTB1, ZBTB16, ZBTB35, ZC3H11A, ZC3H14, ZC3H15, ZC3HAV1, ZC3HC1, ZCCHC10, ZCCHC8, ZDHHC4, ZDHHC7, ZDHHC9, ZEB1, ZFAND1, ZFAND6, ZFP36, ZFP62, ZFYVE21, ZHX2, ZMAT5, ZMPSTE24, ZNF106, ZNF14, ZNF143, ZNF146, ZNF16, ZNF195, ZNF207, ZNF22, ZNF25, ZNF280D, ZNF337, ZNF33A, ZNF354C, ZNF394, ZNF41, ZNF410, ZNF420, ZNF436, ZNF438, ZNF548, ZNF644, ZNF652, ZNF691, ZNF7, ZNF706, ZNF76, ZNF791, ZNF90, ZNF91, ZNG1E, ZNRF1, ZRANB1, ZSCAN21, ZSWIM7, ZW10
Column: mmc3.xlsx-unreg_best-gene

Paper: PMC7000448 (part 2 of 3)
